Paper: PMC13599452
Source: Rummagene, which extracts columns of genes from supplementary tables. Genes are given as human symbols even where the study used another organism, and not in the table's order.

Column: v1.xml-TABLE_2-Gene_symbol
Genes (21): MMP1, FLG, ITGB7, ITGB4, FN1, ITGB2, COL4A3, ITGB8, ITGB1, ITGB3, COL4A1, ITGA1, COL1A1, ITGA2, COL1A2, ITGA6, ITGB6, ITGA5, COL3A1, ITGA4, ITGB5

Column: v1.xml-TABLE_4-Name
Genes (10): AKT2, MAPK1, PIK3CB, PIK3CD, AKT3, MAPK10, PIK3CA, AKT1, MAP2K1, MAPK3

Column: JOCD-25-e71171-s002.xlsx-Sheet1-Table_S2_The_disease_targets_of_skin_aging
Genes (319): IL10, FLG, CYCS, TGFB1, PRKCA, ABL1, TLR4, GSTM1, MGP, GPX1, CYP2E1, IKBKB, RYR1, CREBBP, GAPDH, COL1A1, OXSR1, CRH, CCN1, ELN, MITF, INS, OLFML3, SOD3, DDIT3, MAP3K11, THBS1, G3BP2, FOXO1, SPARC, HSP90AA1, DAXX, YAP1, COL4A3, CCN3, CCN2, MMP7, TARS2, BCL2L11, NOS1, IKBKG, CXCL14, ATM, NFATC3, NFATC2, FOS, PTGS2, COL17A1, APEX1, BIRC5, MTRFR, HIF1A, FARS2, NAIP, LAMA4, EDN1, TP53, FOXO3, CAT, AKT2, STAT3, NFATC1, HMGB1, BID, COL4A2, BIRC3, CXCR4, CDK1, CASP3, MAPK14, GSR, MTO1, VCAN, XBP1, NFE2L2, ALB, PRDX5, NDUFS4, BAK1, ITGA5, MAPK1, FADD, MRPL44, ITGB8, MMP3, VARS2, GTPBP3, CASP1, CCBE1, EARS2, TNF, OSGIN1, PRKCG, MTFMT, GLDN, ALOX5, HSPA1A, ACADS, PRKAB1, MX1, AKT3, PIK3CB, XIAP, KEAP1, HADHB, TSFM, CCL8, G6PD, AKT1, CCL3, BAX, MAPK10, MAPK9, DIABLO, CASP6, EGFR, HAT1, MMP14, MAP4K1, OLR1, TRPV1, CRP, FLT4, MMP1, SOD2, MAP2K1, MAPK3, VWF, FASLG, CFLAR, SNCA, MAPK8, ODC1, CAV1, MTOR, IFNG, ITGA4, NOD2, COL4A1, MAP2K3, RYR2, ITGB3, PRDX6, HBG2, TMEM119, ITGB2, MEFV, BOK, NR3C1, FASTKD2, COL6A3, CP, COL4A5, EIF2AK3, KAT2B, IL6, GFM2, RELA, ACKR4, OGG1, ANXA5, PCNA, NRF1, ITGA2, CTLA4, CASP8, JUN, RIPK1, BIRC2, PARP1, ACE, PRKN, COL11A1, OSGIN2, IL17A, NQO1, CASP9, APOE, GLB1, PIK3CA, BCL2, ATF4, PARK7, HSPA5, GSTP1, HMOX1, MAP2K4, TNFRSF10A, DCT, MAP3K1, HADHA, MIPEP, TRDN, GFM1, EIF2S1, ERN1, NLRP3, CASP2, CASP10, ITGB7, CYBA, NOS3, BIRC7, SCN5A, PRKCD, SOD1, OGN, ACADM, COL4A4, HAPLN1, ITGB5, PROX1, SOX10, BCL2L1, SERPINB2, CCL2, TYRP1, FN1, XDH, CYP1A2, ACADVL, LMNA, MX2, CDK2, COL10A1, HSPG2, PON1, MMP8, PRDX2, HSPA4, AARS2, COL5A1, MRPS22, ITGB6, MYC, AHR, ITGB1, TNFRSF1A, ADPRS, MAOA, MAP2K7, ANGPTL6, PRKCB, VEGFA, SIRT1, CALM1, PAX3, MAP3K5, ELAC2, CHUK, CDKN1A, SYK, TNFSF10, NARS2, ITGA6, MAP2K6, TJP1, NFKB1, VEGFC, HSF1, PIK3CD, CXCL6, SIVA1, CASP7, PNPT1, COL7A1, SLC25A26, COL1A2, CYP1A1, ATP5F1A, NOS1AP, NFKBIA, ITGB4, IL13, FAS, TXN2, COL3A1, MAP2K2, TIMP2, TNFRSF10B, APAF1, IGF1, OSER1, ITGA1, MSRA, CYBB, IL1B, SLC6A4, AIFM1, TIMP1, CYP3A4, G3BP1, MMP2, NUDT1, CPT1A, TUFM, NFATC4, STIP1, POLR1C, KAT2A, CASQ2, PAWR, TLR2, AIFM3, MAP4K4, ATF6, MMP9, MPO, HSPB1, NOS2, TXN, CPT2, CARS2, BDNF, APP, BAD, CXCL8, NFS1, MCL1

Column: JOCD-25-e71171-s001.xlsx-Sheet2-Unnamed_2
Genes (25): MMP1, COL3A1, COL1A1, ITGA6, COL4A4, COL4A1, ITGB8, COL10A1, ITGB1, ITGA2, ITGB6, ITGA5, COL4A3, ITGB4, ITGA1, FN1, FLG, COL4A5, COL7A1, COL1A2, COL4A2, ITGB3, ITGB2, ITGA4, ITGB5
